Gene lists read by software from the paper's tables and supplementary files (Rummagene). Names were converted to human gene symbols, whatever the organism studied; row order is not kept.

Genes (21): ASB16 COL1A1 FAM171A2 FZD2 G6PC3 GRN HDAC5 ITGA2 ITGA3 LSM12 MPP2 NAGS PDK2 PPY PYY SAMD14 SGCA SLC25A39 SLC4A1 TMEM101 UBTF
Column: pone.0133749.s011.docx-0-Human_Chromosome_17
Caption: the scaffold carrying L_ChaA align with contiguous genes surrounding human Grn on chromosome 17 (**S5 Table**)  The genomic environment immediately flanking human GRN and coelacanth L_ChaA demonstrate that the coelacanth and mammalian genes are orthologues.(DOCX)  Click here for additional data file

Genes (19): ASB16 COL1A1 FAM171A2 FZD2 HDAC5 ITGA3 KMT2A LSM12 MPP2 NAGS PDK2 PYY RETSAT SAMD14 SGCA SLC25A39 SLC4A1 TMEM101 UBTF
Column: pone.0133749.s011.docx-0-Coelacanth_scaffold_Ensembl_scaffold_JH126680_1

Paper: PMC4527844
